Paper: PMC6823251
Gene lists read by software from the paper's tables and supplementary files (Rummagene). Names were converted to human gene symbols, whatever the organism studied; row order is not kept.

Column: DataSheet_1.doc-3-Protein_coding_genes_employed_by_the_predictor
Caption: GB. These datasets were retrieved and downloaded using the GDC Application Programming Interface (API). **Table S1**  Click here for additional data file
Genes (10): N4BP2L2, ARPC5, TUBB8, SAA2-SAA4, SMG7, NCF2, APOBEC4, MRGPRX4, IKZF1, CYP2D6
